Paper: PMC11171993
Gene lists read by software from the paper's tables and supplementary files (Rummagene). Names were converted to human gene symbols, whatever the organism studied; row order is not kept.

Column: cells-13-00942.nxml-Table_1-TumorRegion
Genes (9): CCK, CRYM, GABRA1, SYNPR, SNAP25, GABRA2, NEFL, GNG3, SYT1

Column: cells-13-00942.nxml-Table_1-Leading_Edge_and_Infiltrating_Tumor
Genes (10): CHI3L1, TREM1, PTX3, CXCL8, SAA1, SLPI, CCL20, MMP7, SAA2, VSNL1

Column: cells-13-00942.nxml-Table_1-Perinecrotic_Zone
Genes (10): ADM, VEGFA, ANGPTL4, HILPDA, PI3, CA9, CA12, NDRG1, HK2, CHI3L1

Column: cells-13-00942.nxml-Table_1-Pseudopalisading_around_Necrosis
Genes (9): DCN, ESM1, COL6A3, ACTG2, LUM, COL1A2, CXCL8, COL1A1, ACTA2

Column: cells-13-00942.nxml-Table_1-Hyperplastic_Blood_Vessels_in_Cellular_Tumor
Genes (8): CRIP1, IBSP, COL3A1, HIGD1B, ITGA1, MMP9, RGS5, OR51E1
